Source: Rummagene, which extracts columns of genes from supplementary tables. Genes are given as human symbols even where the study used another organism, and not in the table's order.

Genes (10): CEBPA, CTCF, E2F4, FOXA1, FOXA2, HNF1A, HNF4A, NANOG, ONECUT1, POU5F1
Column: v1.xml-Table_1-Sample

Paper: PMC4175440
